Gene lists read by software from the paper's tables and supplementary files (Rummagene). Names were converted to human gene symbols, whatever the organism studied; row order is not kept.

Genes (162): ACTBL2, AFM, AHSG, ALB, ALDOA, ANG, APOA1, APOA2, APOA4, APOC1, APOC2, APOC3, APOC4, APOD, APOH, APOL1, APOM, ATRN, B2M, B4GALT1, BASP1, BCHE, BTD, C9, CA1, CA2, CAT, CCL14, CD14, CD163, CD59, CD5L, CD93, CDH13, CETP, CFHR3, CFP, CLEC3B, CLU, CNDP1, COL18A1, CRISP3, CRP, CRTAC1, CST3, CTSD, DAG1, DBH, DCD, DEFA1B, ECM1, EFEMP1, ENO1, F11, F12, F13A1, F13B, F2, F7, FCGBP, FCGR3A, FCN3, FETUB, FGA, FGB, FGG, FN1, GAPDH, GP5, GPLD1, GSN, GSR, H4C16, HBG1, HGFAC, HPR, HRG, HSP90B1, ICAM1, ICOSLG, IGF2, IGFALS, IGFBP2, IGFBP3, IGFBP4, IGFBP6, IGFBP7, ISLR, ITIH1, ITIH2, ITIH3, KLKB1, KNG1, KRT1, KRT9, KRTDAP, LAMP2, LBP, LCAT, LCN2, LCP1, LDHA, LDHB, LGALS3BP, LPA, LRG1, LTF, LYVE1, LYZ, MAN1A1, MBL2, NCAM1, NPM2, OAF, OLFM1, ORM1, P4HB, PCOLCE, PCYOX1, PF4, PFN1, PGK1, PGLYRP2, PI16, PIGR, PKM, PLG, PON1, PON3, PPBP, PPIA, PRDX2, PRDX6, PROC, PROZ, PRTN3, RBP4, RNASE1, S100A9, SAA1, SAA2, SELENOP, SEMA4B, SERPINA1, SERPINA3, SERPINA4, SERPINA5, SERPIND1, SERPINE1, SFTPB, SPARC, SPARCL1, SPP2, TF, THBS1, TIMP1, TNC, TTR, VCAM1, VWF, YWHAG, YWHAZ
Column: 40560_2026_951_MOESM1_ESM.docx-2-Gene_symbol

Genes (54): ADAMTSL4, ADIPOQ, APCS, APOB, APOC4, APOE, B2M, B4GALT1, C6, C9, CD163, CD44, CD59, CD93, CHI3L1, CLU, CSF1R, CST3, CST6, EFEMP1, F11, F13A1, F5, F9, FCGR2A, FCGR3A, HABP2, IGFBP4, IGFBP7, ITIH1, ITIH2, KRTDAP, LCN2, LYVE1, LYZ, MCAM, NPC2, NRP1, OGN, PCYOX1, PFN1, PLG, PLTP, POSTN, PRTN3, PTGDS, PTPRG, RNASE1, SELENOP, SERPIND1, SERPINE1, TIMP1, VCAM1, VSIG4
Column: 40560_2026_951_MOESM1_ESM.docx-3-Gene_symbol; 40560_2026_951_MOESM1_ESM.docx-4-Gene_symbol

Genes (117): ACTBL2, AFM, AHSG, ALB, ALDOA, ANG, APOA1, APOA2, APOA4, APOC1, APOC3, APOL1, APOM, ATRN, B2M, BCHE, BTD, CA1, CA2, CAT, CD14, CD163, CDH13, CETP, CFHR3, CFP, CLEC3B, CNDP1, CRISP3, CRP, CRTAC1, CST3, DBH, DEFA1B, F12, F13B, F7, FCGR3A, FCN3, FETUB, FGA, FGB, FGG, FN1, GAPDH, GP5, GPLD1, GSN, H4C16, HBG1, HGFAC, HPR, HRG, HSP90B1, ICAM1, ICOSLG, IGF2, IGFALS, IGFBP2, IGFBP3, IGFBP4, ISLR, ITIH1, ITIH2, ITIH3, KLKB1, KRT1, KRT9, KRTDAP, LAMP2, LBP, LCAT, LCP1, LDHA, LDHB, LGALS3BP, LPA, LRG1, LYVE1, MAN1A1, MBL2, OLFM1, ORM1, PCYOX1, PF4, PFN1, PGLYRP2, PI16, PIGR, PON1, PON3, PPBP, PPIA, PROC, PROZ, RBP4, S100A9, SAA1, SAA2, SELENOP, SERPINA3, SERPINA4, SERPINA5, SERPIND1, SERPINE1, SFTPB, SPARC, SPP2, TF, THBS1, TIMP1, TNC, TTR, VCAM1, VWF, YWHAG, YWHAZ
Column: 40560_2026_951_MOESM1_ESM.docx-6-Gene_symbol

Genes (8): CNDP1, GGH, IGF2, IGFALS, IGFBP3, PROZ, RARRES2, SERPINE1
Column: 40560_2026_951_MOESM1_ESM.docx-7-Gene_symbol

Paper: PMC13628812
